Source: Rummagene, which extracts columns of genes from supplementary tables. Genes are given as human symbols even where the study used another organism, and not in the table's order.

Genes (5): ALKBH5, FTO, METTL14, METTL3, WTAP
Column: 42003_2025_8299_MOESM3_ESM.xlsx-4C-Unnamed_0; 42003_2025_8299_MOESM3_ESM.xlsx-4D-Unnamed_0; 42003_2025_8299_MOESM3_ESM.xlsx-4E-Unnamed_0; 42003_2025_8299_MOESM3_ESM.xlsx-4F-Unnamed_0

Paper: PMC12141618
